Paper: PMC11613955
Gene lists read by software from the paper's tables and supplementary files (Rummagene). Names were converted to human gene symbols, whatever the organism studied; row order is not kept.

Column: NIHMS2020155-supplement-2.xlsx-Table_S1-Unnamed_2
Genes (8): CTCF, MAZ, PATZ1, RAD21, VEZF1, ZNF263, ZNF341, ZNF467

Column: NIHMS2020155-supplement-8.xlsx-Table_S7-Table_S7_Antibodies_Used_in_This_Study
Genes (5): CTCF, GAPDH, MAZ, PATZ1, RAD21
